Paper: PMC3156873
Gene lists read by software from the paper's tables and supplementary files (Rummagene). Names were converted to human gene symbols, whatever the organism studied; row order is not kept.

Column: v1.xml-Table_1-TLR_NOD
Genes (6): NOD2, TLR3, TLR4, TLR5, TLR7, TLR9
